Paper: PMC10066596
Gene lists read by software from the paper's tables and supplementary files (Rummagene). Names were converted to human gene symbols, whatever the organism studied; row order is not kept.

Column: mmc4.xlsx-γH2AX_intensity_analysis-Unnamed_0; mmc3.xlsx-Candidates_γH2AX_foci-Unnamed_0; mmc3.xlsx-Candidates_γH2AX_ratio-Unnamed_0
Caption: identify candidate genes. 21 genes showed an increase of γH2AX intensity upon AID induction (**Table S3**)  Table S3. γH2AX intensity analysis of candidatesIntensity variation (Δ) value for each ±AID condition between its γH2AX intensity and the addition of the calculated intensity of its well plus SD. The selected hits (21 genes) that accomplish the condition (+AID > 0 > -AID), at least in one of the three replicates, are highlighted
Genes (143): ABCC5, ACADL, ACADM, ACER3, ACO2, ACOT8, ADCY8, ALG6, ALOX5, ANXA3, APOB, ARHGAP1, ATF7IP, ATP11A, B4GALT3, BIRC5, BMAL2, BUB3, CASP8AP2, CBFA2T2, CCS, CDY2B, CEBPB, CHRAC1, CHST8, CNOT2, COPS5, COX8C, CPN2, CPT1B, CSE1L, CTPS2, DDB1, DDX42, DDX47, DHX8, DHX9, DNAJB14, DPYD, EDAR, EEF1D, EFTUD2, EGLN1, EIF2B5, EIF3A, EIF3C, EIF5, EPS8, ERCC1, ETV5, FABP7, FCGR2A, FGF10, FKBP9, GFRA3, GJC2, GMPS, GNAI1, HAS1, HDAC8, HES6, HIF1A, HOXC5, HSBP1, HSDL1, IL4I1, ISG20, ITGB8, JRKL, KIF13A, KIF25, KIFC1, KIR3DL3, KLF10, MAML1, MAN2B2, MCCC1, MECP2, MGAT3, MLLT1, MPST, MSH5, MUS81, MYO18B, MYOG, NAPB, NDUFAB1, NFX1, NLE1, NR2E3, NRL, OAS1, PAM, PAPOLA, PDE11A, PDHA1, PHOX2A, PIGZ, PIR, PLA2G2F, PLA2G4D, PPP1R16A, PRDM6, PSEN2, PSMC5, PSMD7, RGS9, RHOBTB2, RHOC, RIT2, ROM1, RPUSD1, RPUSD2, RRAGD, RRAS2, RUNX3, SERTAD2, SH3BGR, SLC15A2, SLC24A1, SLC25A12, SLC30A2, SLC35A4, SLC41A2, SLC5A10, SMARCAD1, SMYD1, SOD2, SPINK5, STAMBP, STAT6, SULT1C4, TBX3, TKT, TNFRSF1B, TNPO1, TOPBP1, TTLL1, TUBB6, TXNDC15, UPF1, VDR, ZMYND8

Column: mmc5.xlsx-pantherGeneList_3-Gene_symbol
Caption: chromatin-related factors, transcription and translation factors, RNA helicases, and factors involved in protein degradation (**Table S4**)  Table S4. List of validated hits by γH2AX foci screening or γH2AX intensity analysisList and description of genes identified in this study. Data information about protein class and biological process was obtained from Panther (http://pantherdb.org/)
Genes (59): ACADL, ALOX5, APOB, ARHGAP1, ATP11A, BMAL2, CASP8AP2, CCS, CDY2B, CHRAC1, CHST8, COX8C, CTPS2, DDX42, DDX47, DHX9, EEF1D, EGLN1, EIF3A, EIF3C, EPS8, FABP7, FGF10, GFRA3, GNAI1, HDAC8, HSDL1, IL4I1, JRKL, KIF13A, KIR3DL3, MCCC1, MECP2, MLLT1, MYOG, NAPB, NR2E3, PAM, PHOX2A, PIGZ, PSMC5, PSMD7, RHOC, RPUSD1, SH3BGR, SLC15A2, SLC24A1, SLC25A12, SLC30A2, SLC41A2, SPINK5, STAMBP, TBX3, TNFRSF1B, TNPO1, TOPBP1, TUBB6, UPF1, VDR
